Paper: PMC13504713
Source: Rummagene, which extracts columns of genes from supplementary tables. Genes are given as human symbols even where the study used another organism, and not in the table's order.

Column: v1.xml-Table_1-Gene_Name
Genes (15): CCSER1, CSMD3, CTNNA3, DAB1, DLG2, EYS, FLRT3, GRID2, LRP1B, MACROD2, PDE4D, PTPRD, RBFOX1, SEL1L2, TENM2
